Paper: PMC8453247
Gene lists read by software from the paper's tables and supplementary files (Rummagene). Names were converted to human gene symbols, whatever the organism studied; row order is not kept.

Column: jir-14-4669.nxml--Gene
Caption: PCR instrument (Roche, Basel, Switzerland), and the information and sequence of general primers reference **Table 1**  Primers Used for Real-Time PCR AnalysisIL-17AForwardReverseIL-17FIL-22IL-1βIL-6TGF-βBATFSTAT3Sox5IRF4C-mafHPRT
Genes (8): IL17A IL22 IL17F HPRT1 BATF IL6 IRF4 STAT3
